Gene lists read by software from the paper's tables and supplementary files (Rummagene). Names were converted to human gene symbols, whatever the organism studied; row order is not kept.

Genes (9): ANKRD22, AZU1, FCGR1A, HPGD, KLRB1, KLRC3, KLRK1, MMP9, UCHL1
Column: DataSheet1.docx-1-Genes

Genes (10): ANKRD22, CCR9, CEACAM6, HPGD, KLRB1, KLRC3, KLRF1, MMP9, MPO, UCHL1
Column: DataSheet1.docx-1-Genes_1

Genes (13): ANKRD22, AZU1, CCR9, CEACAM6, ELANE, FCGR1A, HPGD, KLRB1, KLRC3, KLRF1, KLRK1, MMP9, UCHL1
Column: DataSheet1.docx-1-Genes_2

Genes (5): HPGD, KLRB1, KLRK1, MMP9, UCHL1
Column: DataSheet1.docx-1-Genes_3

Paper: PMC12672235
